Paper: PMC12533733
Gene lists read by software from the paper's tables and supplementary files (Rummagene). Names were converted to human gene symbols, whatever the organism studied; row order is not kept.

Column: SC-016-D5SC05078B-s001.pdf-35-this_work
Genes (8): RPS13 RPS15 RPS16 RPS17 RPS18 RPS19 RPS20 RPS21

Column: SC-016-D5SC05078B-s001.pdf-36-S23
Genes (6): RPS24 RPS25 RPS26 RPS27 RPS28 RPS29

Column: SC-016-D5SC05078B-s001.pdf-37-Unnamed_0
Genes (8): FAU HTR1E RPS13 RPS16 RPS18 RPS19 RPS25 RPS26
